Paper: PMC9141063
Source: Rummagene, which extracts columns of genes from supplementary tables. Genes are given as human symbols even where the study used another organism, and not in the table's order.

Column: genes-13-00727.nxml--Symbol
Caption: the 20 most important genes (according to the average importance ranking) are listed in **Table 3**  List of the 20 most important protein coding genes and lincRNAs, ordered by importance. LincRNAs are marked with an asterisk. For each gene, four attributes are listed: (i) Up-arrow/Down arrow: significant over/under-expression in PD subjects compared to HC; (ii) HGCN HUGO Gene Nomenclature Committee symbol (or Ensembl ID when missing); (iii) Average XGBoost importance over 20 runs of 5-fold cross validation; (iv) Number of times that a gene is selected over 20 runs of feature selection. For a more complete list, including the genes that are selected 70% of the times, see Table A1SLC25A20PHF7ICA1LINC02422 *PCDHGA6GCNT2YJU2ENSG00000281181 *ENSG00000272688 *ENSG00000284773
Genes (8): AK5, NRM, CERS4, CPT1A, MYOM1, GSTM1, SURF6, SERF1B

Column: genes-13-00727.nxml--Symbol_1
Genes (6): PCDHGA6, ICA1, SLC25A20, YJU2, GCNT2, PHF7

Column: genes-13-00727.nxml--Symbol_2
Genes (141): PTPRN2, NCAM1, HSDL2, TBL2, DNAJC3, HMBS, GYPE, ELL, FPR2, GSTM2, ADGRE5, PDK4, PUDP, KRT73, MBNL3, PDZD4, FKBP5, ARRDC4, TMEM14C, SVBP, SCN3A, HSD17B8, KRT1, SYTL3, HLA-DQA1, U2AF1, GTF2H2, TXN2, KPNB1, GCNT2, APOO, THAP7, COA1, HLA-DQA2, CLEC12B, PRDM8, ICA1, SLC25A43, CCR3, ALKBH7, RRS1, PRUNE2, DPCD, MAST4, SRP19, NFE2L3, GSTM1, MASTL, SURF6, SSPN, EIF2D, CLEC4F, NOTCH2NLA, PHTF1, LSMEM1, KLRC2, TIMM9, HLA-A, TAS2R43, YOD1, PWP2, KCTD3, CREM, TMEM102, UBR7, DDO, BSCL2, CEMIP2, PRF1, CLCN4, C2orf42, FMN1, FAN1, CCN3, CCZ1B, LOC102724594, NRM, KREMEN1, SUV39H1, NBPF26, AFDN, ATP6V1F, ERLIN2, SFXN4, CD93, DHFR, DDIT4, YES1, CEP19, CHST2, INPP1, TUBB2A, PRADC1, LGALS2, LSG1, PTRHD1, DACT1, SULT1A1, DCXR, SLC11A2, TRANK1, SMIM12, TAP2, ZNF491, TARBP1, UROS, GPX4, ERO1A, BAZ1A, GSTM3, FARSB, CD36, PRRG4, UQCC4, AVIL, SNX3, HLX, SYNM, ATP6V0A2, CRAT, MYOM2, KCNMB1, SLC18B1, CTSH, FPR3, AKR1A1, PCDHGB3, CYREN, SLC67A2, PER3, ZNF80, THBD, TSPAN17, RAB34, COA4, CPA3, ATP5MC1, EMC9, DSC1, RRP7A, TREML4
